Paper: PMC7221302
Gene lists read by software from the paper's tables and supplementary files (Rummagene). Names were converted to human gene symbols, whatever the organism studied; row order is not kept.

Column: CAM4-9-3537-s002.docx-1-Gene_name
Caption: as previously described.18 Primary data obtained in ALL patients analyses are illustrated in Table **S1**  Table S1‐S2  Click here for additional data file
Genes (8): BCL2, HIF1A, CDH1, GPX1, SOD2, IL6, STAT3, GAPDH

Column: CAM4-9-3537-s002.docx-1-HGNC_ID
Caption: as previously described.18 Primary data obtained in ALL patients analyses are illustrated in Table **S1**  Table S1‐S2  Click here for additional data file
Genes (11): CDH1, BCL2, GAPDH, NFE2L2, STAT3, SOD2, CTNNB1, ABCC1, IL6, GPX1, HIF1A
